Paper: PMC3870297
Source: Rummagene, which extracts columns of genes from supplementary tables. Genes are given as human symbols even where the study used another organism, and not in the table's order.

Column: fgene-04-00297.nxml--Anterior_Cingulate_Cortex; DataSheet2.DOCX-0-Gene
Caption: by quantitative real-time reverse transcriptase PCR (qPCR) for the seven genes listed in Table **3**  Quantitative PCR data summary of anterior cingulate cortex (ACC) genes in BPD or MDD that showed altered expression compared to the control groupSSTGPRC5BINPP1NPYGPR37RGS20PPP1R3C
Genes (24): GPRC5B, ADGRA3, GNAI1, PIK3C2A, NPY, PPP1R3C, EDNRB, GRM3, PKIA, INPP1, SST, NPY1R, ITPR1, NTSR2, GPR37, PPP1CA, ITPKB, PRKCB, PIK3C2B, PDE1A, ADGRG1, RGS20, INPP5F, PDE8A

Column: fgene-04-00297.nxml--Symbol
Genes (7): RGS20, PPP1R3C, SST, GPRC5B, GPR37, NPY, INPP1

Column: DataSheet1.DOCX-0-Symbol
Caption: was 445 GPLS genes found on the Affymetrix arrays used in this study (Table **S1**)  Click here for additional data file
Genes (12): PDE1A, NPY, GPR37, INPP1, GRM3, SST, JAG1, RGS20, SLC9A1, GPRC5B, PPP1R3C, PDE8A

Column: DataSheet1.DOCX-1-Gene_symbol
Caption: was 445 GPLS genes found on the Affymetrix arrays used in this study (Table **S1**)  Click here for additional data file
Genes (435): ADGRG2, GPR3, FZD2, ITPR2, GNG13, PENK, PTGDR, GNAT2, PRKCZ, CCR10, PDE4A, GNAI1, ADCY1, PLCB1, NTSR2, ADGRL4, PDE3A, FPR1, RGS3, CCKAR, CNR1, F2R, HTR2B, GNA12, GPR75, GPR37, PPP1R10, GPR63, GNG11, GPR35, PRKAA2, FZD6, DRD4, PDE9A, GPR52, GNG3, CCR6, P2RY10, ADGRG3, GPRC5A, PPP1CB, GRM1, LPAR6, P2RY6, F2RL3, GPR132, P2RY14, PLCB2, INPP1, PPP1R9A, SSTR3, ADGRE1, INPP4A, GRM4, FPR3, GPR37L1, ADRA1D, GPR31, RGS1, DRD3, TACR3, MTNR1A, NMU, RGS5, INPP5D, PTAFR, GRM8, GPRC5C, PIK3C2B, NPBWR2, FZD7, GPR12, GHRHR, HTR1E, RGS12, NPY, PRKCB, GPR32, MC4R, CASR, GPR153, CMKLR1, GNA11, LTB4R, HTR1B, RGS17, RGS6, ADGRA2, PDE10A, RGS7, RGS11, PMCH, PRKCG, GNAI2, PIK3C2A, PIK3CA, ADRA2B, LTB4R2, GALR1, GABBR2, OPRK1, NR1H4, GABBR1, EDNRA, GPR4, CHRM3, MLNR, PPP1R16B, FZD5, PRKACB, ADRA1A, HRH2, OPRD1, IMPA1, CHRM4, GIPR, TACR2, PDE1A, GRP, ADCY2, DRD1, AKAP6, HTR1F, NPY1R, ADRB2, GPR15, P2RY11, AKAP12, HRH3, NPY5R, FZD10, PPP1R7, AKAP1, GAL, EDNRB, PTGER1, DRD5, GNAQ, PIK3R1, TRHR, GNG12, RGS2, GHSR, GNAZ, PRKAB2, MTNR1B, PPP1R3C, HTR6, AKAP7, GPR27, PDE8B, CYSLTR2, RGS9, PIK3R3, GNB5, PRKAA1, CXCR6, PRKAG2, MC5R, PLCB4, AGTR1, GNAT3, PIP4K2C, ADGRG1, GPRC5D, CELSR2, CHRM5, CCKBR, PKIA, OXT, PPP1R14D, ADCY7, DGKA, GPR18, PDE4D, ITPKC, PIK3CB, ADRA2A, WLS, DGKI, OXTR, PPP1R13B, GPR45, GNRHR, PRKAR2A, INPP5A, CDIPT, DRD2, ADCY9, GPR50, GPR65, CNR2, ITPKB, NPY2R, AKAP8, CELSR1, PDE4B, PPP1R8, FZD8, PPP1CC, OPRM1, GPR22, NPFFR1, PDE1B, OPRL1, CALCA, GNB1, PTGFR, PPP1R12B, PDE7B, MAS1, GNA15, CCR7, HRH4, PDE2A, ADGRB2, VIPR2, GPR143, PIKFYVE, GPR20, BDKRB2, ADGRG6, ITPKA, FZD3, GRM5, APLNR, GPR88, RGS10, PIP5K1B, FZD4, ADRA2C, PDE8A, TACR1, NMBR, GNAO1, CCR1, ADORA1, PTGER2, P2RY2, SST, P2RY13, TSHR, TAC3, PRKCH, PDE4C, CCR3, GPR161, SSTR4, MC2R, ADCY3, FZD9, IMPA2, RGS20, ADCYAP1R1, PTGER4, HTR1D, ADRB3, INPP5F, GNAI3, PRKCI, GPR173, CRHR1, SLC52A1, RXFP3, AKAP9, PPP1R11, ADGRL1, PIK3R2, GRM6, ADGRD2, ADORA3, LHCGR, VIP, PIP5K1C, AVPR1A, PRKCQ, HTR5A, P2RY1, ADGRL3, AVPR1B, GPR137B, NMB, ADORA2A, PTGER3, HTR2A, CCR4, F2RL2, GRPR, C5AR1, GNG10, DGKB, INPP4B, DGKE, FSHR, AKAP11, DGKZ, GNB3, BDKRB1, GNAT1, FZD1, GRM2, HTR4, GPR87, RGS4, TAAR2, POMC, PIK3CG, GNA13, PRKCE, CX3CR1, CXCR2, GPR21, PPP1CA, PTGIR, GPR6, GPR176, PIK3C3, DGKG, GRM3, SSTR1, PDE11A, CHRM2, PKIG, C3AR1, PIK3CD, CMKLR2, PIK3R4, PRKCD, PTH2R, GLP2R, TBXA2R, RGS14, PDE1C, GPR19, GNG5, CDS2, CXCR3, DGKQ, GPR25, CRHR2, ADCY6, GPR39, F2RL1, CCK, ADGRF1, MC1R, HCRTR2, GRM7, PLCB3, ADGRA3, ADGRE3, HCRTR1, HRH1, ADGRE2, AGTR2, GPRC5B, PRKCA, MC3R, FPR2, GNAS, PPP1R12A, EDN3, SSTR5, GALR3, PIK3C2G, ITPR1, PPP1R1A, GPR68, HCAR3, AKAP5, LPAR2, CXCR5, EDN2, CCR8, PDE3B, BRS3, XCR1, NPFF, GNA14, GNB2, GPR17, PPP1R2, ADGRB3, HTR2C, PRKAR1A, ADGRL2, CALCB, PRKAG1, RGS19, AKAP13, NTSR1, GLP1R, NTS, PPP1R3A, AVPR2, PDYN, RGS16, GNG4, HTR1A, PTH1R, GALR2, C5AR2, HTR7, PNOC, CRH, INPP5E, ITPK1, ADGRF5, CCR9, CDS1, P2RY4, PTEN, GPR183, PRKACA, GPR137, CALCR, MCHR1, SSTR2, PRKAR2B, SCTR, DGKD, ADGRB1, GNGT1, GPR85, ADORA2B, PRKACG, AVP, ADRB1, RGS13, GNG7, PTGDR2, CXCR4, SMO, ADRA1B, FFAR2

Column: DataSheet1.DOCX-1-Alternative_symbol
Caption: was 445 GPLS genes found on the Affymetrix arrays used in this study (Table **S1**)  Click here for additional data file
Genes (30): FPR2, CXCR5, NPBWR2, PTGDR2, P2RY13, S1PR1, C5AR2, SMO, MLNR, LPAR2, CCR10, GPR171, FPR3, FFAR2, GABBR2, GPR162, LPAR1, LTB4R2, NPY4R, GPR143, GPR37L1, CXCR2, GPRC5B, CXCR1, MCHR1, GPRC5C, TAAR5, NPFFR1, FPR1, GPR173
